Paper: PMC6416889
Source: Rummagene, which extracts columns of genes from supplementary tables. Genes are given as human symbols even where the study used another organism, and not in the table's order.

Column: 13148_2019_648_MOESM3_ESM.xlsx-TableS3-Unnamed_16
Caption: the P phase and S phases of the cycle (FDR < 0.05, P < **3**)  Supplementary Tables. (XLSX 4830 kb)
Genes (583): AADAT, ACADM, ACADS, ACHE, ACKR3, ACSBG1, ACTR3C, ADCY3, ADCY9, ADM, AGR3, AGXT, AGXT2, AHNAK, AIFM3, AKAP9, AKT3, ALDH18A1, ALG10B, AMZ1, ANGPTL1, ANK1, ANKRD9, AP1M2, AP2B1, AP5B1, APBA1, APH1A, AQP2, ARAP1, ARHGEF12, ARPC2, ARRDC2, ARVCF, AS3MT, ASAP1, ASB7, ATAD2B, ATAD5, ATG10, ATG7, ATP2A2, ATP5MC2, B3GNT7, BCKDHA, BCL11A, BCL2L1, BCL2L11, BCL7A, BDNF, BOD1, BRD1, BTN1A1, BTN3A1, BTN3A3, C11orf65, C2CD4A, CA1, CA3, CACNA1C, CACNA1S, CACNA2D2, CALB1, CAMK2G, CAMKV, CARD11, CARD9, CASKIN1, CASP7, CASP8, CASZ1, CAV1, CBLB, CCDC57, CCDC88B, CCNY, CCR6, CD69, CD79B, CD80, CD86, CDA, CDC25A, CDC42BPA, CDC7, CDK12, CELA2A, CELF1, CELSR3, CENPW, CEP57, CEP68, CEP72, CEP85L, CFAP251, CFAP74, CFDP1, CFHR3, CHLSN, CHRNA3, CHRNA5, CHRNB4, CHSY1, CHTF18, CLDN7, CLEC16A, CLIC4, CLOCK, CLPTM1L, CNNM2, CNR2, CNTN2, CNTN4, COQ8A, COX11, CPEB4, CPNE8, CREM, CRHR1, CRIM1, CSH1, CTF1, CTSB, CTU2, CUBN, CXCL12, CYFIP2, CYP17A1, CYP19A1, CYP26B1, CYP27A1, D2HGDH, DAG1, DCPS, DDB2, DENND2B, DENND2D, DKKL1, DMAC2, DNAJA4, DOCK3, DOK3, DRAP1, DSTYK, DYNLL1, ECHS1, EDC4, EEF1G, EEFSEC, EFCAB5, EFEMP1, EHBP1L1, EML6, ENSA, EOMES, EPHA1, EPO, ERAL1, ERP27, EXOC3, EXOC3L4, EXOC8, F7, FADS1, FADS2, FADS3, FAF1, FAM222B, FAM53B, FARP2, FBXL19, FBXO7, FEN1, FGA, FGF21, FGFR1, FGFR4, FGFRL1, FGG, FLACC1, FLNB, FLOT2, FNBP4, FOLH1, FOSL1, FOXK1, FOXO1, FOXS1, FRAS1, FRK, FUT2, GAB2, GALNT10, GATM, GBF1, GBX2, GIMAP6, GIMAP7, GIPR, GLIS1, GNA12, GNL3, GNMT, GP1BA, GPATCH1, GPLD1, GPR146, GPX6, GREB1, GRIP1, GSE1, H4C8, HDLBP, HEATR3, HELB, HELQ, HHEX, HLA-C, HMGA1, HMGCL, HOXB3, HOXB5, HOXD1, HOXD3, HSF2BP, HSPB7, HYKK, IDUA, IFT54, IGF1R, IGF2BP3, IGFBP3, IHO1, IKZF1, IL17REL, IL33R, INAVA, INO80E, INPP5A, INPP5B, INS, IP6K3, IQGAP1, IREB2, IRF1, IRF2BP2, IRF6, IRS2, IRX4, ISG20L2, ITGB6, ITIH1, ITIH3, IVD, JAK2, JUND, KANSL1, KAT5, KCNG2, KCNJ6, KCNK16, KCNMA1, KCTD15, KDF1, KIAA0753, KIF1B, KIF21B, KLF3, KLHDC8B, KLHL29, KNTC1, L3MBTL4, LAMA5, LCAT, LDLRAP1, LIPG, LMCD1, LMF1, LMTK2, LMX1B, LNX1, LRFN2, LRP5, LRPAP1, LRRC14, LRRC37B, LSP1, LYPLA1, LYPLAL1, MAB21L4, MACO1, MAD1L1, MAGI2, MAP3K11, MAP3K3, MAPK3, MAPT, MARK3, MBNL1, MC1R, MDM4, MED1, MEIS1, MERTK, MFAP2, MFSD2B, MICAL3, MIER1, MIF, MLPH, MLXIPL, MMEL1, MMP15, MPG, MPHOSPH9, MPP3, MPZL2, MRTFB, MST1, MTCH2, MTCL1, MTMR9, MTR, MX2, MXD1, MYC, MYLK2, MYO9A, MYRF, NADK, NASP, NCOA6, NDFIP1, NDUFAF6, NEK4, NEK9, NEMP2, NFASC, NFKB1, NKX2-3, NLRP12, NOL10, NOS2, NPAT, NPRL3, NRDE2, NRGN, NRXN2, NT5C2, NT5DC2, NUDT19, OR2J3, OR2M7, PACS1, PACSIN2, PAPPA2, PATJ, PAX8, PBRM1, PCNX1, PCSK9, PDGFRA, PDX1, PER2, PGBD1, PHGDH, PHLDB1, PHLPP2, PI4KB, PIDD1, PIGV, PIK3R3, PITPNM2, PITX1, PKD1L3, PLA2G15, PLA2G6, PLCD4, PLCH2, PLD4, PLEC, PLN, PLOD1, PNKD, POGLUT3, POLB, PON1, POP5, POP7, POT1, PPARA, PPIF, PPL, PPP1R15A, PRDM16, PRDX5, PRKCA, PRKCZ, PRKN, PRMT8, PSCA, PSMA4, PTH1R, PTPN9, PTPRN2, PTX4, PXK, QPCTL, RAB29, RAB5C, RAD51B, RAI1, RAP1A, RAPSN, RARRES2, RASIP1, RB1, RBM5, RBM6, RBMS1, RCOR1, REL, REPIN1, RFLNA, RFWD3, RFX7, RGS14, RGS17, RHCE, RIN3, RNASEH2C, RNF10, RNF114, RNF213, RNF6, RORA, RPS21, RPS6KA4, RRP1B, SBK1, SBNO1, SCGN, SEH1L, SENP2, SERPINA3, SERPINB9, SESN1, SF3A3, SHBG, SIRT3, SKIL, SKP2, SLBP, SLC12A9, SLC14A1, SLC15A2, SLC15A4, SLC22A12, SLC24A4, SLC25A1, SLC25A11, SLC25A44, SLC2A9, SLC34A1, SLC35F1, SLC39A13, SLC39A14, SLC41A1, SLC45A4, SLC4A1, SLC5A1, SLC5A6, SLC7A5, SLC7A9, SLC9A3, SLIT3, SMG6, SNAPC4, SORT1, SOWAHB, SOX9, SPATA2, SPATA33, SPPL2C, SPTB, SPTY2D1, SRR, SRRM4, SSH2, ST3GAL3, STAB1, STAT2, STK36, STX2, STXBP5, SULT2A1, SUZ12, SYCP2L, SYNE2, SYNPO2L, SYPL2, TAF1B, TAF4, TANK, TARDBP, TASOR, TBPL2, TBX2, TBX4, TDRD3, TEF, TERT, TEX14, TF, TGFBR1, TGFBR3, TH, THADA, TIRAP, TLE4, TMBIM1, TMCC2, TMEM229B, TMEM258, TMEM50A, TMEM79, TNFRSF10A, TNFRSF6B, TNFSF8, TNS3, TOB2, TOMM7, TP53INP1, TP53INP2, TPO, TRIM58, TRIM65, TRIP11, TRPS1, TSC22D4, TSLP, TSNARE1, TTLL4, TUBD1, UBE2E3, UBXN2A, UFSP1, UIMC1, ULK3, UNC119B, USF2, USP37, VAMP3, VGLL4, VIL1, VMP1, VPS53, WDR1, WDR36, WDR43, WFS1, YAP1, ZC3H7B, ZCCHC24, ZCWPW1, ZFAND3, ZFP36L1, ZFPM1, ZKSCAN3, ZNF184, ZNF211, ZNF322, ZNF398, ZNF438, ZNF641, ZNF76, ZNF841, ZNRD2, ZSCAN12, ZSCAN23, ZSCAN31, ZYG11A, ZZEF1

Column: 13148_2019_648_MOESM3_ESM.xlsx-TableS3-Unnamed_17
Caption: the P phase and S phases of the cycle (FDR < 0.05, P < **3**)  Supplementary Tables. (XLSX 4830 kb)
Genes (535): ABHD12, ACADM, ACADS, ACHE, ACO2, ACP1, ACTR3C, ADAMTS13, ADCY3, ADCY9, AGXT, AGXT2, AHNAK, AIFM3, AKAP9, AKT3, ALDH18A1, ALKAL2, AMZ1, ANKRD9, ANXA4, AP1M2, AP2B1, APBA1, APEH, ARAP1, ARHGAP27, ARHGEF12, ARMC2, ARPC2, ARRDC2, ARVCF, ASAP1, ATAD2B, ATAD5, ATG10, ATP2A2, BAZ2B, BCKDHA, BCL2L1, BCL2L11, BCL7A, BDNF, BIN3, BOP1, BRD1, BSN, BTN2A1, C11orf65, CA1, CABLES2, CACNA1C, CACNA2D2, CAMK2G, CARD9, CASP7, CASP8, CASZ1, CAV1, CBLB, CCDC57, CCDC88B, CCNY, CD6, CD69, CD79B, CD86, CDA, CDC42BPA, CDK2AP1, CELA2A, CELF1, CELSR3, CENPW, CEP57, CEP68, CEP85L, CEP89, CFAP251, CFAP74, CFDP1, CFH, CHDH, CHLSN, CHP1, CHRNA3, CHRNA5, CHRNB4, CHSY1, CHTF18, CLEC16A, CLOCK, CLPTM1L, CNNM2, CNPY3-GNMT, CNR2, CNTN2, CNTN4, COA8, COPB1, COQ8A, CPEB4, CPNE8, CREM, CRIM1, CSTPP1, CTF1, CTSS, CTU2, CUBN, CYP17A1, CYP19A1, CYP26B1, CYP27A1, D2HGDH, DAG1, DAGLA, DCPS, DEF8, DENND2B, DENND2D, DHX38, DHX58, DKKL1, DMC1, DNAH11, DNAJA4, DOCK3, DOK7, DPEP3, DPP7, DSTYK, DYNLL1, ECHS1, ECM1, EDC4, EEF1G, EEFSEC, EFCAB5, EHBP1L1, EIF3E, EML6, EPB41L4A, ERAL1, EXOC3L4, EXOC8, F7, FADS1, FADS2, FAF1, FAM222B, FAM53B, FANCA, FARP2, FBXL19, FBXL20, FBXO7, FEN1, FGA, FGF21, FGFR1, FGFR4, FHL5, FLACC1, FLNB, FNBP4, FOSL1, FOXK1, FOXO1, FOXS1, FRAS1, FRK, FSCN3, FTCDNL1, FUT2, GAB2, GALNT10, GBF1, GCSAML, GGCX, GIMAP6, GIMAP7, GIPR, GLIS1, GNA12, GNL3, GP1BA, GPATCH1, GPLD1, GPN1, GPX6, GREB1, GRIP1, GSE1, GTF2H1, H4C13, HDLBP, HEATR3, HELB, HELQ, HORMAD1, HOXB3, HOXD3, HPS5, HSF2BP, HSPB7, HYKK, IDUA, IFT54, IGF2BP3, IGSF22, IHO1, IKZF1, IL17REL, IL33R, INAVA, INO80E, INPP5A, IP6K2, IQGAP1, IREB2, IRF1, IRF6, IRS2, ITGB6, ITIH1, ITIH3, ITPR3, IVD, IZUMO1, KANSL1, KAT2A, KCNG2, KCNJ6, KCNN3, KDF1, KIF1B, KIF21B, KLF3, KLHDC8B, KLHL29, KNTC1, L3MBTL4, LEMD2, LETM2, LINC02210-CRHR1, LIPG, LMCD1, LMF1, LMTK2, LMX1B, LNX1, LPXN, LRFN2, LRP5, LRRC14, LRRC37A, LRRC37B, LSM1, LSP1, MACO1, MAD1L1, MAGI2, MAMSTR, MANSC1, MAPT, MARK3, MC1R, MCF2L, MDM4, MERTK, METTL1, METTL25B, MFN2, MFSD2B, MGAT3, MICAL3, MIER1, MLPH, MMEL1, MMP15, MPHOSPH9, MPZL2, MST1, MTCH2, MTCL1, MTMR9, MTR, MTRFR, MUC4, MX2, MYBPC1, MYLK2, MYO9A, MYRF, NADK, NASP, NCOA6, NDUFA10, NDUFAF6, NEK4, NEMP2, NFASC, NFATC3, NFKB1, NOS2, NPAT, NPLOC4, NPRL3, NRDE2, NRGN, NRXN2, NSRP1, NT5C2, NT5DC2, NUBP2, NUTF2, PACS1, PACSIN2, PADI3, PARP6, PATJ, PAX8, PBRM1, PCNX3, PDGFRA, PDX1, PER3, PGBD1, PHLDB1, PHLPP2, PI4KB, PIDD1, PIK3R3, PILRA, PITPNM2, PITX1, PKD1L3, PLA2G15, PLA2G6, PLA2R1, PLCD3, PLCD4, PLCH2, PLCL1, PLEC, PLEKHA7, PLEKHM1, PLOD1, PMS1, PNKD, POC1B, POGLUT3, POLB, POT1, PPARA, PPARG, PPCDC, PPIE, PPIF, PPL, PPP1R15A, PPP1R16B, PPP2R2D, PPP6R3, PRDM16, PRIMPOL, PRKCA, PRKCZ, PRKN, PSKH1, PSMA4, PTH1R, PTPN9, PTPRN2, PXK, QPCTL, RAB29, RAB5C, RAD51B, RAI1, RANBP10, RAPSN, RASIP1, RB1, RBM5, RBM6, RBMS1, RCOR2, RDH13, REL, RFWD3, RFX7, RGS14, RGS17, RHBDF1, RHCE, RHOA, RILPL2, RIN3, RNF10, RNF114, RNF123, RNF213, RNF6, RPS6KA4, RRP1B, S1PR2, SBK1, SBNO1, SCAND3, SCGN, SEMA5A, SENP2, SERINC2, SF1, SH3YL1, SHBG, SIRT3, SKIL, SKP2, SLBP, SLC12A4, SLC12A9, SLC15A2, SLC15A4, SLC17A3, SLC22A12, SLC24A4, SLC25A11, SLC25A44, SLC2A4, SLC2A9, SLC34A1, SLC39A13, SLC39A14, SLC41A1, SLC44A5, SLC45A4, SLC4A1, SLC5A1, SLC5A6, SLC7A5, SMG6, SNAPC4, SNRPA, SORT1, SPATA2, SPATA33, SPTY2D1, SRR, SRRM4, SSH2, ST3GAL3, STAB1, STAT2, STK24, STK36, STX1B, STX2, STXBP4, STXBP5, SUN2, SUZ12, SYCP2L, SYNE2, SYPL2, TAF15, TAF4, TAOK2, TARS2, TASOR, TDRD3, TEF, TEX14, TF, TGFBR1, TGFBR3, THADA, TIRAP, TLE4, TMCC2, TMEM258, TMEM50A, TNFSF8, TNS3, TOMM7, TPO, TRIM58, TRIM65, TRIP11, TRPS1, TSC22D4, TSLP, TSPAN9, TTC3, TTLL4, TUBD1, UBXN2A, UFSP1, UIMC1, ULK3, UNC119B, USF2, USP15, USP37, VAMP8, VGLL4, VMP1, VPS53, WARS2, WDR43, WFS1, YAP1, ZAN, ZC3H12D, ZC3H7B, ZCWPW1, ZDHHC5, ZFAND3, ZFPM1, ZFTRAF1, ZGPAT, ZKSCAN3, ZNF184, ZNF322, ZNF398, ZNF641, ZNF76, ZNF841, ZSCAN12, ZSCAN23, ZSCAN31, ZYG11A, ZZEF1

Column: 13148_2019_648_MOESM3_ESM.xlsx-TableS4-Unnamed_2
Caption: the P phase and S phases of the cycle (FDR < 0.05, P < **3**)  Supplementary Tables. (XLSX 4830 kb)
Genes (209): ABCC4, ABHD8, ABT1, ACADVL, ADAMTS13, ADAMTSL4, ADGRG7, AMACR, ANKAR, ANKK1, ANXA2, APEH, ARHGAP27, ARHGAP33, ATG10, AXDND1, BAG4, BTN3A2, C12orf57, C1QTNF4, CACNA1G, CAPRIN2, CASP7, CCDC127, CCZ1B, CDC20B, CDKN2D, CHLSN, CLCA1, CLDN3, CLDN4, COX14, CPN1, CPT1A, CTBP2, CYP2W1, CYP51A1, DCAF11, DEAF1, DIPK1B, DNA2, DNAJC15, DNAJC17, DNAJC8, DNPH1, DOC2B, DSE, EEF1D, ENOSF1, ENSA, FGFRL1, FHOD3, FLRT1, FN3K, GINS1, GNL2, GNMT, GNRHR, GOLPH3L, GPR146, GPX7, GRIN3B, GRINA, GSTM3, H4C4, H4C6, HFE, HLA-A, HLA-C, HLA-DQA1, HLA-DRA, HLA-DRB1, HLA-F, HLA-G, HNRNPA1L2, HNRNPH1, HOXB1, HSF5, IMMT, INKA1, INTS4, INTS9, IPO4, IQCB1, IRF6, KANSL1, KATNA1, KDM2B, KHNYN, KTN1, LIPT1, LRRC37A, LRRD1, LRWD1, LTA, MAPT, MAST2, MCIDAS, MCL1, MCTS2, METTL27, MGMT, MGST3, MRI1, MROH6, MRPL19, MRPL21, MRPL51, MTA2, MUC6, MYO1H, NAPRT, NCF2, NEK3, NEURL4, NKIRAS2, NSUN4, NT5C2, NT5C3B, NUP88, OSBPL2, PCDHA4, PCDHA7, PDCD6, PFKP, PLD3, PLEC, PLEKHA7, PM20D1, PMPCA, PNMA8A, POFUT2, POLR2D, POLR2J, PPP1CB, PRKCZ, PROC, PRPF3, PRSS3, PSD4, PSMB9, PSMC5, PSMD5, PSORS1C1, PYROXD1, PYROXD2, RABEP1, RABGEF1, RASIP1, RAX2, REX1BD, RHOD, RNF39, ROM1, RPF2, RPL14, RPL8, RPRD2, RPS27A, SCARA3, SCN11A, SEC16A, SETD9, SH3YL1, SLC25A4, SLC39A8, SMTNL1, SNAPC4, SNX16, SPATC1, SPATC1L, SRR, SRSF9, STRADA, SUMF2, TBCD, TBX15, TEFM, THNSL2, TIMM50, TIPRL, TM4SF20, TMCC2, TMEM40, TNFSF12-TNFSF13, TP53TG5, TRIM10, TRIM15, TRIM27, TRIM31, TTC3, USP36, UVSSA, VAMP2, VHL, WDR18, WDR6, WDSUB1, WNT4, YEATS4, ZFAND2A, ZFP57, ZFYVE19, ZNF177, ZNF407, ZNF583, ZNF667, ZNF7, ZRANB1

Column: 13148_2019_648_MOESM3_ESM.xlsx-TableS4-Unnamed_6
Caption: the P phase and S phases of the cycle (FDR < 0.05, P < **3**)  Supplementary Tables. (XLSX 4830 kb)
Genes (148): ABCC4, ABHD12, AMACR, ARL17B, ARNT, ASL, ATP5IF1, ATP6V1G2, BAG4, BLVRB, BTN3A2, CALHM6, CASP7, CBLN3, CCDC127, CCZ1B, CD151, CERS5, CFAP97, CHCHD2, COQ5, CPLX1, CWF19L1, DNAJC15, DSTYK, EEF1A1, EEF1G, EIF5A, EMC9, ENOSF1, FBXW8, FN3KRP, FTSJ3, GOLGB1, GPX7, GRINA, GSTM3, HFE, HLA-C, HLA-F, HMBOX1, HNRNPH1, HOXB2, ICE2, ID1, IGFLR1, IMMT, INPP5E, INTS4, IPO8, IRF6, KCTD10, KDELR3, KLHL27, KRIT1, KTN1, LINS1, LIPT1, LYZ, MAP3K2, METTL27, MFF, MGMT, MGST3, MKRN2, MRI1, MRPL19, MRPL21, MRPL34, MRPL54, MRPS21, NAPRT, NEK3, NSUN4, NT5C3B, NUCKS1, NUDT2, NUP43, ODF2L, ORMDL1, OSBPL2, PAX8, PEX6, PIGP, PITRM1, PNMA8A, POFUT2, POLR2D, POLR2J, PSMB9, PSMD5, PYROXD1, PYROXD2, RABEP1, RAD51C, RASIP1, RHOD, RPF2, RPH3AL, RPL14, RPL8, RPS23, SCARA3, SDHA, SH3YL1, SLC25A16, SLC39A8, SMG7, SNIP1, SNX16, SOAT1, SPATA20, SPSB2, SRR, SURF6, SYS1, TEFM, TFG, THG1L, THNSL2, TIGD5, TIMM10, TIMM22, TIPRL, TMEM107, TMEM80, TRPT1, TTC12, TYW1, U2AF1L4, UBA52, UBA6, UBA7, UBAP2L, UGDH, USP36, VAMP1, VHL, WARS2, WDR18, WDR4, WDR48, WDR55, WDR6, WDSUB1, ZFAND2A, ZNF266, ZRANB1

Column: 13148_2019_648_MOESM3_ESM.xlsx-TableS5-Unnamed_2
Caption: the P phase and S phases of the cycle (FDR < 0.05, P < **3**)  Supplementary Tables. (XLSX 4830 kb)
Genes (117): ABHD12, AMACR, ARL17B, ARNT, ASL, ATP5IF1, ATP6V1G2, BTN3A2, CBLN3, CD151, CEP104, CERS5, CFAP97, CHCHD2, CPLX1, CPNE1, CWF19L1, DNAJC15, EEF1A1, EEF1G, EIF5A, EMC9, ENOSF1, FBXW8, FN3KRP, FTSJ3, GPX7, GRINA, GSDMD, GSTM3, HFE, HLA-C, HLA-F, HMBOX1, HMGN1, HNRNPH1, HNRNPL, ICE2, IGFLR1, INPP5E, IPO8, IRF6, KCTD10, KDELR3, KRIT1, KTN1, KYAT3, LINS1, LIPT1, LYZ, MAU2, METTL27, MFF, MGMT, MGST3, MRI1, MRPL19, MRPL21, MRPL34, MRPS21, NAPRT, NEK3, NT5C3B, NUCKS1, NUDT2, NUP43, ORMDL1, OSBPL2, PAX8, PEX6, PIGP, PNMA8A, POLR2J, PSMB9, PSMD5, RABEP1, RAD51C, RASIP1, RHOD, RPF2, RPH3AL, RPL14, RPL8, RPS23, SCARA3, SDHA, SH3YL1, SLC25A16, SMG7, SNX16, SOAT1, SPATA20, SYS1, THG1L, THNSL2, TIGD5, TIMM22, TMEM107, TMEM80, TRPC4AP, TRPT1, TSPO, TTC12, TYW1, UBA6, UBAP2L, USP36, VEZT, VHL, WDR18, WDR4, WDR48, WDR55, WDR6, ZFAND2A, ZNF266, ZRANB1

Column: 13148_2019_648_MOESM3_ESM.xlsx-TableS5-Unnamed_6
Caption: the P phase and S phases of the cycle (FDR < 0.05, P < **3**)  Supplementary Tables. (XLSX 4830 kb)
Genes (162): ABHD8, ACADVL, ADAMTSL4, AMACR, AMMECR1L, ANKAR, ANKK1, ANXA2, ARHGAP27, ARHGAP33, ATG10, AXDND1, BTN3A2, CACNA1G, CAPRIN2, CCZ1B, CDC20B, CHLSN, CLDN3, CLDN4, CLDN7, COX14, CPN1, CPNE1, CPT1A, CRHR1, CTBP2, CYP51A1, DCAF11, DEAF1, DIP2B, DIPK1B, DNA2, DNAJC15, DNAJC17, DNAJC8, DNPH1, DOC2B, DVL2, ECH1, ENOSF1, ENSA, FHOD3, FLRT1, FN3K, GATAD2A, GINS1, GNMT, GNRHR, GPR146, GPX7, GPX8, GRINA, GSDMD, GSTM3, GTF2B, H4C4, HFE, HLA-A, HLA-B, HLA-DQA1, HLA-DRA, HLA-DRB1, HLA-F, HLA-G, HNRNPH1, HSF5, INPP5E, IPO4, IRF6, KANSL1, KATNA1, KHNYN, KRI1, KTN1, LIPT1, LRRC37A, LRRC47, LRRD1, LRWD1, LTA, MAPT, METTL27, MGMT, MGST3, MRI1, MROH6, MRPL19, MRPL21, MRPL34, MTA2, MYO1H, NAPRT, NCF2, NEK3, NEURL4, NINL, NKIRAS2, NR2C1, NT5C2, NT5C3B, NUP88, OSBPL2, PCDHA4, PCDHA7, PDCD6, PHF19, PLEC, PLEKHA7, PM20D1, PNMA8A, POLR2J, PRSS3, PSD4, PSMB9, PSMC5, PSMD5, PSMG1, PYROXD2, RABEP1, RABGEF1, RASIP1, RHOD, RNF39, RPF2, RPL14, RPL8, RPS27A, SCARA3, SCN11A, SETD9, SH3YL1, SLC25A4, SLC41A1, SNX16, SPATC1, SPPL2C, STH, SUMF2, TBCD, TEFM, THNSL2, TIMM50, TM4SF20, TP53INP2, TP53TG5, TSPO, TTC3, USP36, UVSSA, VAMP2, VHL, WDR18, WDR6, WNT4, YEATS4, ZFAND2A, ZFP57, ZFYVE19, ZNF177, ZNF407, ZNF517

Column: 13148_2019_648_MOESM3_ESM.xlsx-TableS6-Unnamed_2
Caption: the P phase and S phases of the cycle (FDR < 0.05, P < **3**)  Supplementary Tables. (XLSX 4830 kb)
Genes (113): ADCY3, AGPAT1, APEH, B3GALT4, B3GNT7, BCL2L15, BRD2, BTNL2, C1QTNF4, C6orf15, CACNA1C, CBFA2T3, CCR6, CDK2AP1, CDSN, CFHR1, CHRNA5, COL11A2, CPEB4, DDAH2, DLD, DOCK7, DYNC1I2, EPHA1, FADS1, FADS2, FADS3, GALNT2, GTF2H4, H2BC15, H4C4, HFE, HLA-A, HLA-B, HLA-C, HLA-DMA, HLA-DOA, HLA-DPA1, HLA-DPB1, HLA-DQA1, HLA-DQA2, HLA-DQB1, HLA-DQB2, HLA-DRA, HLA-DRB1, HLA-DRB5, HLA-E, HLA-F, HLA-G, INAVA, INKA1, ITIH3, KDF1, LIME1, LRRC37A, LY6G6C, LYPLAL1, MAD1L1, MICA, MICB, MUC21, MUC22, MUCL3, NAMPT, NBR1, NDUFAF1, NEU1, NOTCH4, NRGN, NSUN4, OR12D3, PAFAH1B2, PCSK9, PFDN6, PIWIL1, PLEC, PMPCA, PPP1R16B, PRMT7, PRRC2A, PSMB9, PSMC3, PSORS1C1, REL, RNF39, RRAGC, SAPCD1, SFTA2, SLC12A4, SLC30A3, SLC44A4, SMARCA4, SNAPC4, SNX19, SPTY2D1, SRRT, SYCP2L, TAPBP, TCF19, TGFBR1, TNXB, TRIM10, TRIM15, TRIM26, TRIM31, TRIM40, TRPS1, TSBP1, VARS2, VPS52, WHR1, ZFP57, ZNF346

Column: 13148_2019_648_MOESM3_ESM.xlsx-TableS10-Unnamed_11
Caption: the P phase and S phases of the cycle (FDR < 0.05, P < **3**)  Supplementary Tables. (XLSX 4830 kb)
Genes (300): ACIN1, ACSBG1, ACTL7B, ACTRT2, ADGRD1, AGPAT2, ALDH2, AMOTL2, ANO6, AOPEP, ARID3A, ASS1, ATF3, ATOH8, ATP6V0A4, ATXN7, B3GALNT1, BCAS1, BCL7A, BCL9L, BMERB1, BMP4, BMP7, BRD3, BRINP2, BTD, C19orf33, C5AR2, C6orf132, CABLES1, CALHM4, CAMSAP3, CASP8, CCN6, CCNY, CCR7, CD44, CD47, CDK5RAP1, CELSR2, CEMIP2, CEP104, CERS2, CHI3L2, CHST12, CIPC, CLDN4, CLK4, CNOT12, COX10, CREB3L1, CRIP2, CSGALNACT1, CTBP2, CTR9, CTSH, CUEDC1, CXXC5, CYP4F11, CYP4F2, CYP4F3, CYRIB, DAAM1, DAXX, DCAKD, DCP2, DDR1, DENND2D, DGKZ, DIP2C, DMPK, DOK7, DYNC2I2, E2F6, EBAG9, ECI1, EDN2, EGFL8, EHD1, ELOVL3, EPHB4, ERCC4, ESM1, EXT2, FADS2, FAM174B, FAM178B, FANK1, FASN, FCRLB, FGD2, FGFR2, FIGN, FOXK1, FRAT2, FTH1, FYCO1, FZD4, FZD7, GADD45B, GAL3ST4, GDAP2, GIP, GLI2, GPER1, GPR158, GREB1, GRHL2, GSE1, GUCA2A, HDAC7, HDLBP, HIVEP3, HOXC10, HS1BP3, HS6ST1, HSD3B1, HSPA1L, IER3, IKBKG, IL1R1, IL20, INHBA, INHBB, INPP5A, IRF4, IRS1, ITGB2, JADE2, JARID2, JCAD, KAZN, KCNS2, KCNV2, KDM4B, KIF26B, KLHDC4, KYNU, LDHAL6B, LDLRAD1, LETM1, LITAF, LLGL2, LMX1A, LRFN5, LRRC32, LRSAM1, LUC7L, LYZL1, MACC1, MAD1L1, MAFK, MAP1LC3B, MAT1A, MB, MCHR2, MDFI, MEIS1, MICOS10-NBL1, MIDEAS, MINDY1, MMP17, MRPS11, MS4A14, MYLK, MYOG, NADK, NAT9, NAV2, NCAM2, NEGR1, NFE2L1, NFIC, NHSL1, NPAS2, NR2F6, NT5DC3, NUDT1, NUMA1, OR2B11, OSBPL5, P3H4, PAK2, PCCB, PDE8B, PDLIM2, PDZK1, PGLYRP2, PGS1, PIEZO2, PIK3R1, PIM1, PLEC, PLEKHF1, PLEKHG6, PLOD3, PLXNB1, PNMA2, PPM1M, PPP1CA, PPP1R3B, PRDM1, PRKAG2, PRSS23, PSCA, PSD3, PSMA6, PTDSS1, PTPRG, PTPRO, PUM2, PXDN, PYGL, RABL6, RASA3, RASAL1, RBPMS, REV1, RFLNA, RGS12, RIN3, RNASET2, RPS6KL1, SACS, SBNO2, SELENON, SEMA3B, SEMA4B, SERPINA3, SFRP1, SFXN5, SH3BGRL2, SH3GLB2, SH3TC1, SHCBP1L, SLC1A5, SLC22A5, SLC37A1, SLC45A1, SLC6A17, SLC6A6, SLC7A2, SMAD3, SMARCA2, SMPD3, SNTG1, SNX31, SORBS2, SOX3, SPIDR, SPO11, SRGAP1, STARD13, STC2, STK24, SULF2, TAF6, TBCD, TENM4, TGFBI, THADA, THBS1, TLE3, TMEM220, TMEM26, TMEM9, TNS3, TOB1, TPCN1, TPD52L1, TPM3, TPRG1, TRAK1, TRAPPC9, TRIB2, TSPAN2, TXNRD1, UBAC1, UBE2I, UNCX, VASN, VAV2, VAV3, VOPP1, VPS53, VWA7, VXN, WASHC5, WBP1L, WEE1, XXYLT1, YWHAZ, ZBTB38, ZBTB4, ZFP36L2, ZG16B, ZMYND8, ZNF217, ZNF366, ZNF703

Column: 13148_2019_648_MOESM3_ESM.xlsx-TableS11-Unnamed_14
Caption: the P phase and S phases of the cycle (FDR < 0.05, P < **3**)  Supplementary Tables. (XLSX 4830 kb)
Genes (229): AAR2, ABLIM3, ACSF3, ACTRT2, ADGRB1, ADORA3, AGXT, AHRR, AMZ1, ANAPC2, ASB13, ATP9B, ATXN1, BATF, BBOX1, BEND7, BHLHA15, BLVRA, BRME1, C12orf76, C17orf67, CAMTA1, CASP9, CBFA2T3, CCDC112, CCDC57, CCDC83, CCDC88C, CHLSN, CHRNA5, CLN8, CNST, COG1, CORT, COX10, CPNE4, CSGALNACT1, CSK, CTBP2, CUEDC1, CXCR6, CYB5R1, DDAH2, DDX47, DEF6, DEGS2, DIP2C, DNAJC15, DOCK3, ECH1, EGFL8, EHMT1, EIF1AD, EIF2AK4, EPB41L5, EVL, FADS2, FAM120B, FAM151A, FAM194C, FAM20C, FAM234B, FAM43A, FASN, FBLN2, FMN2, FOXK2, GAB2, GALNT7, GCM1, GDNF, GJD4, GNA12, GNL2, GPER1, GPR146, GREB1, GRINA, GSDMD, GSE1, H4C4, HEXD, HFE, HK2, HLA-A, HLA-B, HLA-C, HLA-F, HNRNPF, HS6ST1, IDI1, IDUA, IFRD1, IGFBP3, INPP5A, IRS2, IRX4, ITGB5, JAKMIP3, KATNIP, KDF1, KHNYN, KIF13B, KPNA7, KRT13, KRTAP5-2, LAMC1, LCE1C, LCE3A, LGALS3, LOC728743, LRRD1, LRRN2, LSM5, LY6G6C, MAB21L4, MAD1L1, MAP6D1, MAPK13, MAPKAP1, MAPT, MAST4, MBD5, MCOLN2, MCTS2, MED13, MESP1, METTL27, MFSD6, MICA, MLPH, MPHOSPH6, MTERF4, MYO10, NBR1, NDUFS6, NSMCE4A, OR10AD1, OR14C36, OSBPL2, OTUB1, PCM1, PDCD6, PDHB, PHACTR4, PIGC, PLCL1, PLEC, PLEKHA7, PNLIPRP2, POFUT2, PPIF, PPP1R11, PPP2R2D, PRRC2B, PRSS23, PYDC2, QDPR, RASA3, RETREG1, RGS12, RGS6, RHAG, RNF39, ROPN1B, RPL13A, RPL22L1, RPS27A, RPTOR, RUVBL1, SACK1A, SEC24D, SERPINF2, SFTA2, SH3BP5, SHH, SHQ1, SIDT1, SIRT5, SLBP, SLC25A1, SLC45A4, SLC9A1, SLC9D1, SMAD3, SMIM15, SMTNL2, SOX1, SPATS2L, SPECC1, SPRED2, STK32C, SULF2, SYNE1, TBCD, TCF19, TFDP1, TGFBI, THUMPD1, TMEM161B, TMEM184A, TNFSF8, TNS3, TRAK1, TRAPPC12, TRIM14, TSNARE1, TSPAN5, TTC34, TUBB8, UQCC3, UVSSA, VARS2, VAV2, VPS41, WDR27, WDR75, WFS1, WHRN, WRAP73, ZC3H3, ZFAND2A, ZFP1, ZFP36L1, ZNF117, ZNF529, ZNF615, ZSCAN10, ZZEF1
